Paper: PMC9898032
Gene lists read by software from the paper's tables and supplementary files (Rummagene). Names were converted to human gene symbols, whatever the organism studied; row order is not kept.

Column: 41375_2022_1801_MOESM2_ESM.xlsx-FC_1_5_p_0_05-Feature_ID
Caption: 0.05, FDR < 0.05 in NFIC overexpressing monocytes as compared to control (Supplementary Table **S2**)  Supplemental Table S2
Genes (140): SCO2, GPR183, CTSD, CLIC1, GPX4, HNRNPK, TNFSF13B, ANXA2, EMP3, HLA-DQA1, WTAP, RASGEF1B, MAP3K8, RPL41, UBE2D3, ISG15, B4GALT1, ANKRD28, ERP29, SDCBP, HLA-DRB5, GPX1, TPM4, CALR, ATP2B1, ATP6V1F, RPL30, EPSTI1, LSP1, STK17B, LAP3, UBB, CDC42, NINJ1, ATOX1, IFITM2, HNRNPH1, EMP1, JUND, IL1RN, YWHAZ, ALOX5AP, CLU, EIF4G2, HLA-DMA, PKM, PARP14, DRAP1, PIM3, HLA-B, MX2, CAPZA2, CD44, CAPZA1, CALM2, MACROH2A1, H3-5, MSC, MYADM, H1-10, PLD3, GAPDH, TMBIM6, TIMP1, STAT1, KLF10, LMNA, IFI27, SEC22B, RNASET2, CD83, ARF6, MCL1, PCBP2, PLSCR1, BST2, PPP1CB, MX1, C6orf62, LAPTM5, VAPA, YWHAE, FLNA, IFI6, DBI, SAT1, CFD, H3-3B, CTSZ, ZYX, FXYD5, COX7A2, IFI44L, STAT2, ITGB2, HERC5, GRN, IRF7, RNH1, HLA-A, UQCR11, PPIF, TMEM123, FCGR2B, TYMP, COXFA4L3, ARPC1B, DAZAP2, MT2A, LGALS9, ATP6V0B, CD74, CTNNB1, HNRNPL, HLA-C, SRSF6, GNAI2, RNASE2, HLA-DQB1, SPI1, INSIG1, NUPR1, HLA-E, IFITM3, LDHA, JUNB, PPDPF, AP2S1, CCL2, ARRDC3, GLUL, SRSF5, SH3BGRL3, ARGLU1, B2M, ANXA1, LY6E, TAGLN2, EIF5A, UBC

Column: 41375_2022_1801_MOESM2_ESM.xlsx-FC_-1_5_p_0_05-Feature_ID
Caption: 0.05, FDR < 0.05 in NFIC overexpressing monocytes as compared to control (Supplementary Table **S2**)  Supplemental Table S2
Genes (64): RPL5, RPS9, RPS12, RPS4X, UQCRB, RPS29, RPS11, RPL27A, MT-CYB, MT-ND1, PPIA, RPS21, RPL23A, DUSP1, COX7C, RPS13, RPL23, MT-ND4, RPL18A, RPL38, IER2, UBA52, CD52, RPS6, RPS16, MT-ND3, MNDA, JUN, UQCRH, MT-ND4L, RPL15, ZFP36, RPL37, EEF1B2, BTF3, RPL10A, RPL27, TPT1, RPS28, RPL26, MT-CO1, VCAN, S100A12, RPL7A, RPLP2, RPL35, RPL6, RPS27A, RPS7, RPL37A, RPL10, MT-ATP6, RPS3A, RPS14, FOS, RPS8, MT-ND5, FCN1, RPL31, IL1B, RPSA2, RPS2, RPL35A, MT-CO3

Column: 41375_2022_1801_MOESM1_ESM.docx-2-Gene_Symbol
Caption: PB samples were obtained from patients enrolled in the NCRI AML trials (Supplementary Table **S1**)  Supplemental Data
Genes (31): PKM, VCAN, TIMP1, CDC42, TPT1, WTAP, GPX1, B2M, JUN, ITGB2, PPIA, IL1B, RPL35A, FOS, SDCBP, SAT1, CTNNB1, LMNA, PPP1CB, CD74, LDHA, MAP3K8, RPL38, JUND, PLSCR1, HLA-A, TYMP, DUSP1, CCL2, RPL27, CD44
